Paper: PMC6872754
Gene lists read by software from the paper's tables and supplementary files (Rummagene). Names were converted to human gene symbols, whatever the organism studied; row order is not kept.

Column: 41419_2019_2102_MOESM1_ESM.docx-1-TNC
Caption: in glioma cells via IHC staining on a tissue microarray containing 229 patient samples (**1**)  Supplemental information
Genes (9): EPHB2 GAPDH KDR MMP2 MMP9 NOTCH1 PTK2 TNC YAP1
